Source: Rummagene, which extracts columns of genes from supplementary tables. Genes are given as human symbols even where the study used another organism, and not in the table's order.

Genes (6): COL3A1, COL1A1, MMP9, GAPDH, MMP2, FABP4
Column: IJBMS-25-1260.nxml--Genes
Caption: after normalizing to GAPDH. The primer sequences were used in this study listed in **Table 1**  List of oligonucleotide primers used in this studyFABP4COL1A1COL3A1α-SMAMMP-2MMP-9TGF-βGAPDH

Paper: PMC9588312
